Paper: PMC9238429
Gene lists read by software from the paper's tables and supplementary files (Rummagene). Names were converted to human gene symbols, whatever the organism studied; row order is not kept.

Column: jcb-11-36.nxml--Unnamed_1
Caption: data from intraocular-derived EVs by focusing on proteins that regulate tumor growth and oncogenesis (**Tab. IV**)  Protein cargo from aqueous humor- or vitreous humor-derived EVs involved in cell proliferation, survival, and invasionAlternative NameCLUSPEDFENOAVTNCENOGCATDFBLN1MYOCHS90ALEG1HS90BECM1GAS6CD44CRPPXDC2RAB1AVIMECATBMETCDHR1FINCPOSTNLGMNCATF
Genes (15): C6orf58, CD44, CDHR1, CRP, ECM1, FBLN1, FN1, GAS6, LGMN, MET, MYOC, POSTN, RAB1A, SERPINF1, TYRP1

Column: jcb-11-36.nxml--ID
Genes (24): APMAP, BFSP1, BFSP2, CDHR1, CLUL1, CNDP1, CPT1C, CSF1R, ECM2, FRZB, IMPG1, JCHAIN, LIPE, NELL2, NRCAM, NRP2, PROC, RLBP1, RS1, S100B, SELL, TREM2, TSKU, WIF1
